Paper: PMC7907032
Gene lists read by software from the paper's tables and supplementary files (Rummagene). Names were converted to human gene symbols, whatever the organism studied; row order is not kept.

Column: 262_2020_Article_2718.nxml--Gene
Caption: BCR, and progression. Nine SNPs were associated with risk of aggressive disease. Among those, LAG**3**  Genetic variants of immune checkpoint genes associated with PCa aggressiveness, BCR and progressionORa (95% CI)BTLACD80CD274LAG3PDCD1LG2TNFSF14
Genes (6): LAG3, TNFSF14, CD274, PDCD1LG2, CD80, BTLA

Column: 262_2020_2718_MOESM1_ESM.docx-0-Supplemental_Table_S1_Genetic_variants_of_immune_checkpoint_genes_associate_with_PCa_aggressiveness
Caption: Supplementary file 1 (DOCX 1019 kb)
Genes (7): CD27, LGALS9, CD86, CD80, LAG3, CD70, PDCD1LG2

Column: 262_2020_2718_MOESM1_ESM.docx-1-Supplemental_Table_S2_Genetic_variants_of_immune_checkpoint_genes_associated_with_BCR_risk
Caption: Supplementary file 1 (DOCX 1019 kb)
Genes (8): TNFRSF18, TNFSF14, PDCD1LG2, CD86, CD274, CD70, BTLA, CD80

Column: 262_2020_2718_MOESM1_ESM.docx-2-Gene
Caption: Supplementary file 1 (DOCX 1019 kb)
Genes (11): CD28, CD70, TNFSF14, BTLA, PDCD1LG2, CD86, CD80, TNFSF9, CD27, CD274, LAG3
